Source: Rummagene, which extracts columns of genes from supplementary tables. Genes are given as human symbols even where the study used another organism, and not in the table's order.

Genes (10): CHST6, DCN, GSN, KRT12, KRT3, PIKFYVE, SLC4A11, TGFBI, UBIAD1, ZEB1
Column: 1750-1172-4-7.nxml--Gene
Caption: heterogenous group of genetically determined corneal diseases that are restricted to the cornea (Table **1**)  Summary of the corneal dystrophies: modes of inheritance, gene loci, genes and the categories of the International Committee for the Classification of Corneal Dystrophies (IC3D) categoriesKRT3KRT12TGFBIUnknownTACSTD2 (M1S1)CHST6GSNPIP5K3UBIAD1DCNCOL8ASLC4A11TCF8COL8A2#

Paper: PMC2695576
